Gene lists read by software from the paper's tables and supplementary files (Rummagene). Names were converted to human gene symbols, whatever the organism studied; row order is not kept.

Genes (214): ABCA1, ACAP1, ADARB2, ADGRB1, ADORA2B, ADTRP, AGT, ALCAM, ANKS1B, APC, ARHGAP17, ARID1B, ASB3, ATF2, AVPR1A, BAX, BCL2, BEX1, BTC, BZW1, C2CD2, C5orf15, CALCA, CAPN2, CAPN8, CAVIN3, CBR1, CCL25, CCL26, CCRL2, CD80, CDH4, CDKN1C, CDKN2A, CDX1, CEACAM7, CELA2B, CFAP68, CHAC2, CPLX2, CROT, CXCL1, CXCL14, CXCL2, CXCL3, CXCL5, CXCL6, CYP27B1, DIXDC1, DNAJC5G, DSC2, DUSP1, EGFR, ENTPD1, EPHX2, ERRFI1, ERVW-1, FAM184B, FGF20, FLNB, FN1, FOS, FTSJ3, GABRA1, GATA5, GATAD1, GM2A, GNA12, GPR75-ASB3, GRB2, GRIN2B, GRK5, GRM3, GTSF1, HECW1, HLA-DOB, HLA-DRB1, HLA-G, HOOK2, HSD11B2, HTRA1, IFITM5, IGF1, IGFBP5, IL10RA, IL12A, IL12B, IL13, IL13RA1, IL17C, IL17RA, IL4R, IL6R, IL6ST, IL7, INHA, ITGA5, ITGB1, ITPKB, KHDC1, KLF6, KLHL21, KRT23, LAIR2, LAMA3, LAMA4, LAX1, LDHA, LEMD1, LEP, LGALS13, LGALS14, LGALS16, LHX4, LPL, LRRTM4, LY6K, LYZL1, MADCAM1, MAN1A1, MEAK7, MECOM, MEPCE, MEST, MFAP2, MLLT6, MMP1, MMP9, MTCP1, MTHFR, MXRA5, MYH15, NAPRT, NBL1, NFKB2, NKX1-2, NME9, NOX5, NRIP1, NTN4, OR2C3, OR51G1, OXTR, PAPPA2, PARP4, PCDHB7, PEG10, PKHD1, PLAGL1, PLEKHA2, POLD4, POMC, PRIMA1, PRKCB, PSMD8, PURA, RAP1A, RASSF1, RB1, RBBP7, RBP4, REEP3, RIPPLY1, RNASE11, RPP25L, RPS2, RTL8C, RUNX3, S100A10, SAR1B, SDK1, SERPINA3, SERPINA5, SERPINA9, SERPINB5, SGSM1, SH3PXD2A, SHANK3, SLAMF1, SLC2A3, SNRPN, SNX19, SOD1, SOX7, SPESP1, SSTR1, SSTR5, STAT5A, STMN2, SYDE1, SYT6, TBXAS1, TEAD1, TF, TFPI2, TGM1, TIMP1, TIMP3, TMEM100, TMEM65, TPSAB1, TRIM31, TRPS1, TSPAN18, UBASH3B, UBE2G2, UBL3, VDR, VEGFA, VPS26C, WNT2, ZBP1, ZDHHC14, ZNF875
Column: 13293_2020_313_MOESM1_ESM.docx-4-Gene
Caption: We identified **1**  Additional file 1: Table S1. Summary of Studies included in the systematic review; Table S2. Definitions of preeclampsia; Table S3. Criteria for less severe and more severe forms of preeclampsia; Table S4. Exclusion criteria for studies examining DNA methylation between preeclamptic and normotensive women; Table S5. Differentially methylated genes in not specified PE

Genes (21): ACAP2, ADAM12, BHLHE40, CCDC149, CLIC6, COL5A1, CRH, CRHBP, DNMT1, FLT1, GATA4, INHBA, KDR, LEP, MMP1, NOTCH1, PCDH9, RBFOX1, SLC2A1, TERT, VEGFA
Column: 13293_2020_Article_313.nxml--Gene
Caption: PTPRN2-B [45], and RBFOX1 [45], and lower levels of methylation of INHBA [67], BHLHE40 [**3**]  DNA methylome alterations in less severe PE cases vs. normotensive controlsCOL5A1INHBABHLHE40SLC2A1ADAM12LINE-1AluCRHCRHBPLEPTERT1 (cg11832804)DNMT11 (cg26538782)NOTCH1VEGFFLT-1KDRACAP2CLIC6GATA4PCDH9PTPRN2-ACCDC149PTPRN2-BRBFOX1MASPIN (SERPINB5)MMP1

Paper: PMC7336649
